Paper: PMC5529413
Source: Rummagene, which extracts columns of genes from supplementary tables. Genes are given as human symbols even where the study used another organism, and not in the table's order.

Column: 41598_2017_Article_6914.nxml--Gene_symbol
Caption: gene set in response to LPS stimulation in PM and BV-2 microglial cells (Fig. **3**)  Top 50 GSK-J4 down-regulated common genes in LPS treated PM and BV-2 microglial cellsCD69IFIT1BL1NOS2HDCTNFSF10MX1BATF2SLFN4CCL12IFI205IGTPIFI47IFIT3CMPK2IFI44IL1BPHF11DSLFN9IRGM2IRF7USP18IFIT2SLFN5IL6CLEC2DIFIT3BSLFN8TRIM30DLCN2IFI204GBP2ISG20TLR3MX2GBP5H2-T24ZBP1GBP7CSF3CXCL10OASL2SETDB2STAT1CCL7RSAD2MITD1IRGM1IRG1PARP14
Genes (34): MX1 HDC USP18 NOS2 IFIT2 IFIT3 IRGM SETDB2 MITD1 PARP14 CD69 SLFN5 MX2 IFI44 GBP2 ISG20 LCN2 BATF2 ZBP1 TNFSF10 CLEC2D CCL7 ACOD1 CMPK2 CXCL10 STAT1 IRF7 GBP5 CSF3 IL1B RSAD2 IL6 TLR3 GBP7
